Paper: PMC12204198
Gene lists read by software from the paper's tables and supplementary files (Rummagene). Names were converted to human gene symbols, whatever the organism studied; row order is not kept.

Column: fcaf220.nxml-Table_2-Locus
Genes (10): TBP, ATXN3, ATXN2, HTT, ATN1, CACNA1A, ATXN1, ATXN7, JPH3, AR
